Paper: PMC4658119
Gene lists read by software from the paper's tables and supplementary files (Rummagene). Names were converted to human gene symbols, whatever the organism studied; row order is not kept.

Column: pone.0143125.s011.docx-0-Marker
Caption: and eBioscience. For the gating strategy and a detailed list of antibodies used see **S2 Table**  Antibodies used for FACS.The reaction of lymphocyte subpopulations was evaluated with monoclonal antibodies (mAb) by 4 to 5 color FCM analysis on a FACSAria III (Becton Dickinson). Three FCM tubes were used for each patient and material (Tube 1: CD8-FITC, CD3-PE, CD4-APC, CD45-HorizonV500; Tube 2: CD19-FITC, CD56-PE, CD3-APC-A, CD45-HorizonV500; and Tube 3: CD20-FITC, CD19-APC-A, CD45-HorizonV500). Data was analyzed using FACSDiva software Version 7.0 (BD Biosciences).(DOCX)  Click here for additional data file
Genes (5): CD4 CD19 PTPRC NCAM1 CD8A
